Source: Rummagene, which extracts columns of genes from supplementary tables. Genes are given as human symbols even where the study used another organism, and not in the table's order.

Genes (9): KCNQ2, SLC35A2, ALG3, PMM2, HIVEP2, GRIN1, ALG11, EP300, KCNA2
Column: genes-12-01227.nxml--Diagnosis_Genetic_or_None_Age_of_Diagnosis

Paper: PMC8391492
